Source: Rummagene, which extracts columns of genes from supplementary tables. Genes are given as human symbols even where the study used another organism, and not in the table's order.

Genes (99): ABI2 ADAM10 ADAMTS4 ADAR AGO1 ALG14 ARIH1 ARPP19 BCAT1 BEND4 C1orf21 CD226 CD38 CHST12 CNNM2 CREBRF DGKH DGKI DIXDC1 DNAJC27 DSE EIF4E EPHB2 EXOC5 FAM241A FGF13 FLRT2 FMNL2 FRK FSD1L GABRG1 GMFB GPRIN3 GREM1 HELB HSPA4L INTS6 INTU ITGA11 KCNA2 KCNJ6 KLHL15 KLRD1 KMT2C KYNU LARGE1 LCORL LGI2 LMBR1 MGAT4C MTPN NEXMIF NLN NOPCHAP1 NSMCE3 NUDT3 ONECUT2 OR14J1 PAG1 PCARE PCBD2 PGAP1 PIAS2 PIK3R3 PLEKHA1 PTBP2 PURA PUS7L QKI RAB22A RNMT RPS6KA5 SFT2D2 SLC6A4 SLC8A1 SLC9A8 SMAD2 SRGAP1 STEAP4 STS STT3A STX7 SVIP SYT16 TLR4 TMEM33 TP53INP1 TSPAN3 USP3 USP37 ZBED6 ZBTB20 ZC3H11A ZDBF2 ZNF431 ZNF445 ZNF546 ZNF768 ZXDB
Column: Table_3.XLSX-Sheet1-mRNA
Caption: are shown in Table 3, and the target mRNAs of miRNAs are listed in **Supplementary Table 3**  Click here for additional data file

Genes (129): ABCC6 ABI2 ADAMTS4 ADARB2 ADPRHL1 AFF2 AGFG1 AGO2 AMER2 AP4S1 APOL6 ARL10 ATXN7L3B BCAS4 C15orf40 C1orf21 CACUL1 CAPRIN2 CCDC85C CDH13 CFAP221 CNKSR3 CSNK2A1 DAPK2 DCX DLX2 DOC2B DYRK1A ELK4 EPN1 FAAP100 FAM204A FIGN FLRT2 GABRA4 GAS7 GLG1 GMFB GNAI3 GNL1 GOLGA3 GOLGB1 GPR180 GRIN2B GXYLT1 HELZ HIF1AN HYCC1 IBA57 ICE2 IKZF2 INO80D KCNC4 KCNK6 KCNMA1 KDM7A KLC1 KRR1 KYNU LCOR LHX4 LNPEP MAML3 MAPK1 MDM2 N4BP1 NAV1 NCBP3 NDUFA9 NFAT5 NKD1 NOPCHAP1 NOS1 NTRK3 NUDT3 OR5AN1 ORAI2 PCDH9 PDE4D PDK1 PGBD5 PLA2R1 POU2F1 POU4F1 PPP1R12B PSD4 PXYLP1 RAB3IP RAD51D RAP1B RAP2B RBM28 RPS6KA5 RPUSD1 SCN1A SDR42E1 SFT2D2 SKP1 SLC15A5 SLC35E3 SLC5A3 SMAD2 SOS1 SRGAP1 SUGT1 TBL3 TENM1 TF TFCP2L1 TMBIM4 TMED3 TMEM184B TMOD2 TNRC6B TOGARAM2 TRMT9B TSC1 TTC14 TTC7B TTL UBASH3B VPS53 ZBTB20 ZBTB37 ZBTB38 ZBTB8B ZEB1 ZKSCAN2 ZNF207
Column: Table_3.XLSX-Sheet1-mRNA_1
Caption: are shown in Table 3, and the target mRNAs of miRNAs are listed in **Supplementary Table 3**  Click here for additional data file

Genes (111): ABI2 ABL2 ACSF3 ADAM10 ADAMTS13 ADCY1 AGO1 ARHGEF4 ATP9B B3GALT5 BCAS4 C1orf21 C6orf132 CBL CCDC127 CDH23 CDHR5 CFLAR CLSTN2 CTAGE1 CTC1 DEXI DNAJB6 EEA1 EHMT1 ELAVL1 EXOC3 FLRT2 GATAD2B GNB5 GOLGA7B GPR26 GPR68 GRK1 HAPSTR1 HEMK1 HOXB13 HPCAL4 ITIH5 JAG2 JDP2 KCNC4 KCNJ12 KDM5B KLC1 LARGE1 LRPAP1 MAPK1 MAVS MED22 METTL21A MGAT1 MLLT6 MPRIP MROH5 N4BP3 NDUFA9 NFAM1 NKD1 NOVA2 NRIP3 NTRK2 NUPR1 ORAI2 OTUD7B PDXK PGPEP1 PLD4 PLEKHG4 PLEKHG4B POU2F1 PPARA PTBP2 PXMP4 QSOX1 RAD54L2 RECQL5 REV1 RGMA RIC3 RNF41 RPAP2 RTL10 SDHC SH3PXD2A SLA2 SLC35E3 SMAD2 SNX1 SOCS7 SYNE3 TAX1BP1 TBC1D24 TFCP2L1 TIFAB TMED3 TNXB TOGARAM2 TRABD2B TRIM71 TRIOBP TTC7B USP8 VAPB VASH1 WDR7 WTIP XKR7 ZBTB8B ZNF423 ZNF594
Column: Table_3.XLSX-Sheet1-mRNA_2
Caption: are shown in Table 3, and the target mRNAs of miRNAs are listed in **Supplementary Table 3**  Click here for additional data file

Genes (81): ABCA2 ABI2 ABLIM1 ACADVL AGO2 ANO8 AP5Z1 BAG2 CFLAR CHFR DISP2 DYNC2H1 EGFR ESPL1 FGF2 FLNA FLRT2 GCC2 GMPPB GNAI3 GREM1 GRIN2A GRIN2B GRIN2D GSPT1 GUCY1A2 GXYLT1 HEBP2 HEMK1 ICA1L KCNN3 KLC1 KMT2C LONP2 LPP MAVS MBP MEAK7 MR1 MTO1 MUC4 MYO15B NCBP3 NEGR1 NOPCHAP1 NOVA1 NT5DC1 NUFIP2 OGFRL1 PAK3 PCDH9 PEAK1 PEX26 PHF3 PLEKHG4B REV3L RNF150 SCN1A SDHC SEC22A SEMA3E SESTD1 SHC3 SHE SLC16A10 SLC22A25 SLC38A6 ST6GALNAC3 SYNE3 SZRD1 TF TLL1 TMED3 TSPAN14 TTC39B VWA3B WDFY2 ZBTB20 ZBTB25 ZBTB37 ZNF268
Column: Table_3.XLSX-Sheet1-mRNA_3
Caption: are shown in Table 3, and the target mRNAs of miRNAs are listed in **Supplementary Table 3**  Click here for additional data file

Genes (105): ABI2 ABL2 ACSM2A ACSM2B ADAMTS4 ADGB ALPK1 ANKRD11 AP5S1 APC ARHGAP26 ARID1B ATP8A2 BTBD8 C13orf46 CAMK4 CC2D2A CFAP20DC CHD2 CPSF2 DAPK2 DCTN5 DNAL1 DTWD1 EMC10 FAM161A FAM204A FKTN FLRT2 FMN1 GDF11 GIPC3 GOLGB1 GRIN2B HHIPL1 HIPK2 ITM2B KCNB1 KCNC4 KIAA1549L KIF15 KLHDC2 KMT2C LRP8 LRRC27 LRRK2 LUC7L3 MBP MDM4 MYLK NEGR1 NKD1 NKTR NLGN4X NOS1 NPIPB5 ONECUT2 OR51I2 OR56A1 OR7C1 PAK3 PANK1 PDE1C PLXNA4 PRKCB RBM25 REV3L RNF168 RNF213 RPS29 SACK1F SAMD4A SCUBE1 SHISA7 SLC30A8 SLC39A3 SLC7A14 SMAD2 SORCS1 SREK1 STAMBP SUGT1 SYT14 TAB3 TCEANC2 TENT4B THRB TMEM154 TMOD2 TRPM1 TTC7B TTL UBFD1 WDR7 XKR4 YPEL2 ZBTB20 ZBTB37 ZIK1 ZNF180 ZNF256 ZNF544 ZNF618 ZNF704 ZNF827
Column: Table_3.XLSX-Sheet1-mRNA_4
Caption: are shown in Table 3, and the target mRNAs of miRNAs are listed in **Supplementary Table 3**  Click here for additional data file

Genes (5): ANKRD12 SLC8A1 TMEM165 UBAC2 ZNF609
Column: fcvm-09-810257.nxml--Gene_name
Caption: MI samples and 80 healthy individuals. The general information of selected circRNAs shown as **Table 1**  The general information of circRNAANKRD12TMEM165ZNF609UBAC2SLC8A1

Paper: PMC9207279
